Gene lists read by software from the paper's tables and supplementary files (Rummagene). Names were converted to human gene symbols, whatever the organism studied; row order is not kept.

Genes (794): PGS1 PSMC4 SLC30A5 MRE11 KDM7A FGF20 GMDS MAP2K3 ABCC8 EED CD36 IRS1 PLA2G10 PIGS VTA1 DISP2 DDX11 SLC4A7 CTH PAPOLA CNN2 RNF43 SUMO1 CSK UNC5B MYLIP RIT1 ORC1 TLR8 ITGA3 PSIP1 GNPNAT1 TAB1 AQP8 PABPC1 GRM6 HDAC4 ST3GAL6 CYP2J2 ACADL MLXIPL TOMM22 LIMS2 CLCA1 B4GALT7 NFKBIA THSD7A SIRT1 FKBP1A POLR3E CYP51A1 RBP1 SLC46A1 ITGB5 SLC5A1 MAP2K4 PPP1R12A ABCA7 ITPK1 HEXB ANOS1 KHDRBS2 PPARGC1A SYT1 DRD4 PNKP VAMP3 XRN2 MASP2 GDE1 ACVR2B NUDT15 RPL26L1 SEPTIN4 MAMLD1 TYMP PSEN1 BRCA1 PLAT ANXA1 ADCY2 CD99 AOC1 CHAT HSD17B10 PPP2R5B MBD3 AP2B1 IDS NECTIN1 SEC23A MCEE LPAR6 PDE4A ALAS1 CYB5R4 PAFAH1B1 CYP2C9 ABCB4 BPNT2 RORA SEL1L MEF2A ENTPD1 CCR6 TBXA2R SH3KBP1 CBLL1 RASGRP3 CKM WRAP53 MSH2 TFB1M BIRC3 FCN1 JAK3 SLC9A3 MAPK1 GCLC CREB3L3 ARF5 POFUT1 APOA5 CMA1 LHB CLDN18 RFC1 P2RX5 LIFR ACHE MIB1 NEK9 PPP5C ATP6V1H VRK1 FMOD NR1H4 M6PR ACADVL B4GALT1 DGUOK SLIT2 GUCY2C NGFR MUC5B KRAS PIK3CB SLC38A5 CTSG NR5A2 ORC6 SUV39H1 CASP10 HSP90AB1 ITCH SMARCD1 SEMA3A PCK1 NEUROG3 MAPK8 TBL1X TJP1 CREBBP KCNIP3 TCF7 CDC42 HMOX1 RAB27A WAS UBA2 RBL2 CSNK2A2 PDE10A IDH3G MED24 PARP4 TNRC6A RANBP9 RBL1 LEPR CFTR VPS37B ADORA2A CD74 TYROBP OXT LPCAT2 UIMC1 SNCAIP FAH FGF22 AGBL5 TFAP2D POLR2J MET RPS27A ACTN2 USP2 SYNE2 CCNB1 CD4 ST3GAL4 SLC13A1 ACD APOBEC1 IL4 TRIM32 H2AZ2 SIKE1 KCNQ1 ST3GAL1 SLC13A2 KDM5B CPSF6 SLCO4A1 POLR2B SFTPA1 CDH10 YBX1 NUDT10 CGB3 CBFB CCNE1 SLC25A19 PTGER3 PLTP FBXL3 ADRA1A GLP2R PDK4 AKR1A1 NDUFAB1 SMC1A POLA2 XIAP CCDC88C PIK3C2A RALA DCT IZUMO4 COMT ARHGAP44 PI4K2B CD22 HCK OPN1LW FLT3LG CALCR HERPUD1 CREB1 NTRK2 LDLR DPH5 E2F3 IL11 SLC22A8 SCMH1 CYP2D6 STX1B POLR3B CX3CL1 VCL KHK MAP3K14 PLA2G4C DNAJA2 S100A8 OAT STARD3NL GPC4 TRAPPC3 NGF CACNA2D2 PGM1 DECR1 WNT8A MCM6 DERL2 APBB1IP LSR PRDM4 SYN1 RAC1 CA2 PRSS21 ARHGEF7 ALDOB JAK2 NOP2 PRMT5 PIAS1 FAR2 CXCL2 TGFB1 C3 BID TST PPFIBP1 ITPR3 ATP5F1D PRKCZ TIMP2 MARK4 AKT2 CHPF2 TFDP2 KCNN4 PLCG1 TUBB1 SPRTN RPS6KA5 ESR1 KAT6A TSG101 ABCC1 NUDT1 CASP8 ITGA2B MT4 INPP4A NBN ASNS SCN4A EPS15 LAMC3 RSPO4 ATG5 PITPNM3 ELOVL1 LMCD1 GNB3 BAZ1B DNMT3B NRP1 LARS2 CDH1 SRD5A3 CNTN1 GNAI3 ADAM22 FBXO5 PPP2R1A POLE2 VRK2 IL2RB PROCR MDH1 PRSS3 POMC RHOA TRPC7 POMT2 MARCO ELOA XPO1 CRLS1 DLL4 ACSS2 PAG1 GYS1 ATP1A2 PCCB QDPR EVC GNA15 VCAN CHMP2B STRADB MTA3 EIF4B HIPK2 PTGIS ATP2B3 PRKCQ RFC2 UPP2 TNFRSF12A SPR DVL2 SLC17A7 KITLG POLR1H KDM1A GPS2 GP6 ABL1 AANAT CROT DOCK3 ASCC2 POLD3 FGF4 MTR PLD1 CGA MYLK AACS APOB GLYAT ST6GAL1 ISL1 AP1B1 PSMB1 CTSA RPS6KA2 EMD PAPSS1 OSBPL5 SLC4A1 PLA2G3 SLC20A1 CYP2E1 FLT1 GOLGA5 GAB1 FUNDC1 COL4A4 IRF3 ELMO2 FGF10 AP2S1 HIRA CAMKK1 PTBP1 SLC22A2 NFKB1 HSD17B14 MT3 CAMK2B KMT2E GUCA2B GPC1 PDK2 ALDH3A2 LTBP1 PPP2R5A MSR1 HSPA5 ACADM UGDH DCN TSR3 MRPL43 CD209 TSC22D1 CFP TNFRSF17 SLCO1A2 MTMR2 ARL2BP TYK2 VNN1 PRKAG2 MAPK3 ACP5 CAMK2A GNB1 MAP2K6 ITGAL SLC44A1 RPS6KA6 UTP18 HTR1B AADAT ARID4A VWF CYP26B1 PAK3 PTPRS CRKL ELF2 DHH IFT80 TRAPPC6A FUCA2 NAGLU EPHA3 CCT4 TNRC6C MSMO1 LTA4H SERINC1 PANX1 GUCY1B1 KCNK16 DPEP1 TP73 MGAT4A TFAP2C KCNH2 COX15 WWTR1 UBE2D1 CRLF1 F9 GIPR TNIP3 DKK1 TAB2 ACOX3 MCCC1 CFH IP6K2 NADK SLC27A5 APOC1 BCKDHB C6 PAX6 CENPQ SLC22A16 RASGRF1 NCOA1 JOSD1 PELI2 TICAM1 SLC27A1 KCNG1 PTK6 SLC16A7 E2F2 TMEM132A VCPKMT GNA11 LFNG MAPK14 CNOT3 MST1R SLC5A5 VDAC3 PAF1 LPIN2 PRPS2 ERCC1 ABCB5 ALOX5 SLC39A7 FARP2 ABHD5 NPHP3 ACSL4 E2F1 NOS2 RAD18 OPRK1 ANAPC4 PIGV CYP2W1 UCP1 RB1CC1 JAG1 FITM1 NSUN4 ROCK1 DSG2 IMPDH1 CAD FYN HPN PPP3CB GAB2 HSP90AA1 ADAMTS6 SLC67A1 PTGR1 P2RX7 UBE2T FFAR2 AKT3 CP MAVS PXN CDC6 CALCRL RRM2B ATP6V0A1 SLC6A7 NOTCH3 CASP2 ELAC2 PPP2CB APOA4 CHRM1 CACNB1 DGKG LIG3 EXOSC5 MOCS3 CUBN COL9A2 SALL1 TBC1D1 SFRP1 GALE GNB5 OPN1SW HMGA1 PMM2 IFNGR1 ACTN1 SOS1 BAX ATP5F1B PMPCB ETHE1 SYT7 RXFP2 PTPN23 TPR HVCN1 HNF4A LAMC2 SLC25A13 SPHK2 GSTO2 DLD NEDD4L MAN1C1 SLC35D1 AHRR MYBL2 OTC YWHAH PANK3 DNAJC11 PYCARD PTPN6 ABCB1 DTNBP1 RIPK2 ACVR2A HECW1 CTPS2 NR1H3 PLPPR2 ACSM3 MEF2C EIF2B1 SREBF1 HCRTR1 APAF1 COPZ2 HBEGF TP63 EXOC5 ABHD12 DICER1 CEACAM6 DLG3 VAMP1 ARSD CEL FAS SLC12A3 CAPN1 CTSL ACADS NCK2 SLC24A1 COQ5 TACR2 FKBP4 NUP160 STAT1 GYG2 ACACB CYP24A1 MTAP CFLAR ZDHHC8 DRD2 DBF4 FOXO3 XYLT2 OVGP1 GNRHR GSK3B IL7 CHRNA4 CAV1 SH2D2A CRMP1 LCT RSF1 CEMIP COL23A1 SLC7A9 STAT5A UNG EPM2A TRIO CYSLTR2 BTK AREG CD59 CTNNA1 PTGS2 ADCY7 DLG1 MBTPS2 CDC25B NFKB2 AMDHD1 RRAGD SLC66A1 ERBB2 PRKACA TYW3 AMBP RBX1 TXN PRKAR2B KIF26A MSL3 MECR ACOT8 STXBP3 GEMIN8 ALOX15 RABEP1 ANK1 RUNX3 SERPIND1 MLH1 RBM5 ARSF MGLL MNAT1 IL12RB1 PTPN3 LAMA3 SLC26A3 CDC27 POLD1 ZAP70 PNPLA6 BMAL2 CBL ST6GALNAC2 ABCB11 SLC2A3 CLEC4A LCP2 AP1M1 METTL1 UBA6 SLC25A17 YAF2 APEX1 SNAPC1 MAPK9 ABCC9 ARID4B ISCA1 NCBP2 F7 PIK3CA KPNA1 ACTB LRP2 BCAR1 KMT2C TFAP2B RETSAT CYBA HSD11B1 GLI3 KLHL13 GSTP1 GABRA1 RIGI ERBB3 TNFRSF1A NTRK3 ZBP1 MAD1L1 HGF ACAA1 SRI TUBA3D RPS20 IL36G RDH11 EP300 XRCC5 ANGPT2 UBE2I GGCT COQ9 KARS1 STRAP LSM5 OGN ZC3H11A
Column: medi-104-e44002-s001.xlsx-Supplementary_table_6-Gene_2

Genes (926): RRAGD TAB1 ATP9A CTSA STAT1 NOTCH2 CYP26A1 IRAK2 TFAP2B COL9A2 CUL3 LBP RNF43 FUCA2 ACR RGCC CDC25B ABHD4 DDX6 PSMC4 NECTIN2 MCM10 HRH3 SCN4A CYP26B1 GUCA1A ELOVL1 HCRTR2 PTPRS FBXW7 ARID1B F11 TKFC ASCC3 GPX4 OAS3 NFKBIA ACADL GRB7 PABPC1 RAPGEF1 MRE11 RHOA ABCB4 POLR2J CNGB1 MEF2C PIGU CDS2 CYP1B1 CSK RANBP9 BMF NCK2 RAB27B ADAM17 DCX EHD3 GYS2 USP2 GDPD3 TLE2 ADRB1 NUS1 SMC4 SLC5A5 CCNE1 DAGLA GNB1 RTN4R TRPC5 TGFBR1 VCAN CTSV GYS1 DKK4 NANOG DRD3 WWP1 PRKCG RDH11 PAFAH1B1 GABARAPL2 APAF1 AURKA HDAC4 ARID4B PLPP1 SAMM50 PNLIP AKR1B1 RIT2 KCNJ5 CYSLTR1 BRPF3 RIMS1 FLT4 CYP4B1 OSBPL8 MYBPC2 TP73 MAMLD1 TUBG2 BTN3A3 ALDH1B1 CHRNE MRPS35 PTPRC KCNK6 LIPG VNN2 TYROBP TBX5 SLC6A13 MYL6 CDC45 NTRK2 CRKL PNPLA3 GRB10 CAMK2A COL23A1 SORD CHAT HSPA8 CD4 HEXB FAS ARSA MMUT DNMT3B LCN9 DGKA ST6GAL1 RLN3 MMP2 DVL1 TLL2 PPP2CB IDI1 HMOX2 MAPK3 AVP CD79A ADAM11 MCCC2 GJA10 RWDD3 FOXO3 SRD5A3 ESR1 PTPN22 MT4 GALC WNT3A SLC22A2 NR3C1 MAP2K7 AHR FBXW11 POU2F2 UQCRC1 RPS20 SDHA DTNBP1 CS NAALAD2 LRRC7 CFLAR MYC CACNG3 SEPTIN4 CDK11A LRP6 TYW5 SLC25A27 PAX6 JAK2 HDAC1 MOGAT3 NOS2 SQOR HDAC6 DGAT2 AMPD2 MYBL2 MSR1 AGO1 HCK AVPR2 VLDLR NHP2 CSPG5 GNB5 MAP3K1 GPR17 SFTPD CA9 LGMN IL18R1 ZBP1 RHAG DBF4 PIK3C3 RIPK2 ENTPD3 INSR EIF2B4 SNRNP40 POLB ENO1 IKBKB IL2 APOE IRS1 DOCK2 NLRC4 TAS2R8 GLI1 EPO PPM1A SEMA3A RLBP1 SPTB TSR3 DHODH TPO STAT5A INPP5A SFPQ ASB4 CYP2W1 SLC11A1 S100A7 C8B MICU1 NKX2-2 USE1 STAG3 SLC29A1 CFP XPO1 HSD17B13 CAMK2B IL36A ITGA3 ITPR3 CEBPE FYB1 TAC1 FBXL3 COQ6 POLR1A FGFR1 FN1 TP53BP1 MKNK1 MPG PIK3C2A MDM2 AKAP9 SLC9A1 COPZ2 RAD50 PHKA1 HEPH TUBB4A NR1H4 AKT2 ACADM SERINC3 ADCY2 MSRB2 MAP3K14 MED17 TEAD3 IL5RA ROCK1 TRAF3 PIK3CB PML ROBO3 MAP1LC3A ADAMTS6 PRDM1 PIR DTX4 ISCU RAD23B F7 ADCYAP1 PPP2R1A MTHFD1 RABGAP1 PIK3R1 PTGS2 MARK4 RPS27A DVL2 ZFYVE16 FRS3 ELF1 APH1A RPS6KA2 POLR3E SLC18A1 SLC1A3 IL9R MAPK1 COQ5 SLC38A5 GMPPA ADD1 ACVR1C PIGB AQR NOP56 TIAM1 EXOC5 GGT5 HIF1A TFB1M ACVR2A RETN MOV10L1 GUK1 TSG101 KITLG CYFIP2 SPR TACC3 CBL CAPN1 LAMC3 KRAS HSD17B1 IRF3 CBLL1 TRIB3 KIF2A FGF20 IRAG1 ZDHHC8 GIPR SNAPC1 ERBB3 APOA1 PRKAG2 MAP2K3 WNT5A HERPUD1 ART1 MAVS HAS1 NUBP2 XRCC4 CCNB2 CACNA2D2 ST3GAL3 HYAL2 POLQ DOK1 PON3 SH3GL2 DNPH1 PPP1R3C HADHA NEURL1 GNMT FFAR1 HSD17B10 AOC1 SARDH POMT2 NEDD4L RRM2B EIF4B EP300 DLG3 APOBEC2 AARS1 CAMKK2 CRY1 PCCB EIF2AK2 RRAS EPHX2 PIK3CG NOTCH3 GLYATL2 SET VPS35 CEACAM7 SMARCE1 CA2 VWF PTPN4 MGST1 LTA4H SLC7A9 CDH10 ATP5PB DPEP1 IQCE ALOX12 DSE SLIT2 TP53 NCOR1 INPP4A TXN2 MAPKAPK3 GNB3 CPT1A MTERF4 ORC6 HLTF IGF1 KMT2C GZMM PLXNA2 NFKB1 CUL7 SLC4A1 TSPOAP1 AGPS PROC IL4I1 CSNK2A1 SLCO4A1 MUC4 PCSK5 FMOD MAP2K4 UPF1 TNFRSF9 ANGPT4 IL32 COL5A3 KCNN1 TNS4 PLA2G3 APOB AP2S1 TRIO ATP6AP1 CDC42 KCNQ1 ADA2 PHF20 ARSF COLEC11 P2RX7 CHRNB4 RAF1 GNRH2 UBE2I NSF PDE1A POLD3 TSC2 RBBP7 BRCA1 SLC25A16 TNFRSF1A CUL1 POLA1 TNRC6A CTH NAMPT HSP90AB1 APOC1 H1-3 TICAM1 SDC1 CNTN1 PLD1 KARS1 PPP1R13B DAPK2 PSEN1 SLC35A3 ACADVL ZP2 CDC27 OFD1 RAD51 SPINT1 ATP2B4 ALOX15 NUP160 ALS2 PAK3 MET STRADB AP1S1 PHLPP2 CHKA PLCG1 GMPR2 KDM1A VEGFA CRHR2 MNAT1 CTNS FGF9 TFAP2D CYP2C9 RBX1 SOAT1 TMED2 ALAS1 EDEM2 RPL26L1 AIFM2 HDLBP PPP2R5B ARL3 OMD ERO1B FGF22 RUNX3 SCMH1 FYN EREG MSH3 FGFR2 CDC20 CYP2C8 NDUFS1 CALCR DYNC1I2 ORC2 NR1H3 POLR2B AGK APEX1 MOCS1 SEC24A ATP2B1 SLC25A17 ARSB GNA11 TRIT1 RENBP CHRM4 C5 RAB7A KLC3 SLC23A2 RHOBTB2 PDS5B HDC CABIN1 MTTP ADIPOR2 NCF4 IPPK FLT3 COL1A1 CREB3 TFAP2C PON1 TFAP2A SLC7A2 SLC8B1 TYK2 CCND1 CD9 JAK3 CX3CL1 FUOM YY1 CYP2D6 DSG2 ECHS1 MAN2A1 MYLK MAPK14 PHYH FKBP1A FURIN MAPK9 NGEF APOC3 HSPA5 CTDP1 LAMA3 CREBBP E2F2 LIG3 CTNNA1 TSNAX ARG2 CSNK2A2 CCNB1 CYP46A1 TBXA2R SOS2 CDON SYT1 GCFC2 SMAD7 PSMB1 KDM5D XYLT2 SI SLC35D1 FOXM1 HBEGF NCALD CHMP2B RAD18 MASP1 CYP11B2 ANK1 MTMR7 LRRFIP1 APP CNN2 DNMT3A CAP2 CACNB1 TNPO1 RNF216 NOX4 AP2B1 GOT1 TTR CHRM3 NSMAF CUBN RRAGB PFDN4 GGCX PIAS1 TTLL1 UBE2T HMGA1 SLC30A3 WASL BAK1 SLC4A8 PLA2G4A KYNU DHRS9 TESK1 UBE2D1 HTR2B NSUN2 IL27RA PALS1 NTN1 CRYM NTRK3 CDKN1A FUZ CACNG4 BOC SOS1 SEMA5B ACSL4 MAP2K2 AQP9 TRAPPC6A AHCY RFC2 SPCS1 IBSP CTSG RUNX1 NUDT5 SAE1 PDK2 PDX1 OR1I1 CASP9 DEFB127 HSP90AA1 RALA SLC2A5 KCNIP2 SLC6A4 TYMP PUDP MARK3 GAB1 TAB2 ACAT1 PGR ADCY4 TLR4 SMAD4 COL17A1 SLC30A6 PF4V1 TREH ACSS3 B4GALT1 ABCG2 CAMKK1 POLR1H DHRS7B DHX9 CAV1 DIS3 PGM3 BAX PRKCZ GIT1 HGF GNAI3 AKT3 SULT2A1 KREMEN2 BAZ1B MT1G LHPP PIK3CA PRKAR2B RPA3 PRKCQ ALDH3A2 TRMU BTK CENPM STK4 NDC1 CYP17A1 SLC52A1 LPAR6 APBB1IP NFYC HPX KDM4C VAPA CNOT4 HEBP1 ATP6V1H PLCB4 PTPN6 PDK3 E2F1 PIN1 GLI2 CAPZA1 SENP5 ABCD1 TCP1 GNAS LYZ SLC39A8 CCNT2 ADAM10 OCA2 ENTPD2 NOP58 DLD PGM1 TP63 CRAT CREB1 KHK F9 KCNH2 SNRPD3 PKN2 PLPPR5 SLC6A12 MPC1 EXTL3 PPP2R5C RPS6KA1 PPP2R5A YWHAE PTGFR NRXN3 B4GALT7 MGAT1 FGF4 PDK4 RAB2A UNC93B1 UBC PRKACB DNM2 CDIPT CHMP4B GTF3C1 APOA4 PPP2CA UNC5A ST3GAL6 TRPM5 CXCL12 OTUD5 OXCT1 SLC22A11 ELN PRSS3 LMNB1 COL11A1 ENPP4 TLE5 NGF SREBF1 MBTPS2 GCH1 GNAI2 JAG1 POMC PSMA4 RIPK3 BID PTBP1 SLC26A1 RAP1GAP POLR2E DDC HSD3B7 FERMT2 PYCR3 GPC4 IDS OPN4 BANF1 SUMO1 SLC34A2 CALCA RUNX2 AXIN1 NFATC3 TRNT1 DCN LCP2 SLC27A5 GCLM SLC5A4 HIPK2 HGD PRKACA CRH CCR2 NDST1 RASGRP1 NFATC2 PPP1R12B SMPD3 FMO3 AGPAT4 LIG1 FGFR1OP2 PKP1 ASRGL1 THOC3 ELOA LIN7B RORA CBFB TFPI STX1A PTGS1 PNKP SALL1 PRKAR2A DPH2 UPB1 PRKAB1 PABPN1 MAPK8 TPR ARHGEF5 ABCD4 TFRC SNAI2 CDK2 RAC1 RASGRP2 TUBA3D PIK3R2 GZMB KIDINS220 ASF1A ITGA2B ST3GAL1 IARS2 BLNK ABCC8 SLC13A5 SLC19A3 ALG9 AKR7A2 POLD1 PTPN18 SEC61A1 GUCY2C CFTR HDAC9 ADRA2A CASP8 TRPC7 SLC12A1 TAF1C ATP1B3 TACR1 ERCC1 SLC16A3 MLX TDP1 MUC5B SV2A CLCA4 EED LAMC2 CATSPERB SBF1 SERPINE1 SNRPB PGM2L1 U2AF2 SLITRK3 ETFB BIRC3 EMD RFC1 PRKAR1A
Column: medi-104-e44002-s001.xlsx-Supplementary_table_6-Gene_3

Genes (1016): STAT5A CUL1 CD36 CA1 RBL2 SLC25A5 SV2C DVL3 PIK3CB IHH RHOA PSEN1 ME2 EIF2B2 PIGH CATSPERG DNM1 RTKN EPM2A NOX3 ABL1 MPG MMAA GOT2 ZC3H11A GPNMB NLRP4 KITLG GAB1 FBLN1 EED MBTPS2 LAMC2 ACAA1 DBF4 PCOLCE IKBKB RAB27A NOS2 POLR2E EPHA3 TFB1M YBX1 DNAL4 CHST3 RFK TSPOAP1 NRG1 CMA1 GNAI3 TFRC CASP8 IP6K2 FOLH1 RRAGB PRKACB TUT7 C3 TRAF3 POLR2J TICAM1 ATP6V1D MAPK8 CD44 KCNAB2 UBB TPH2 PIK3R1 PROC PDPR NUP160 NDUFS1 CSPG5 MT1G ENTPD5 CHCHD3 TSPAN15 CACNA2D2 RAPGEF1 SYT1 CPSF1 UGGT2 EMD NUDT12 FDX1 NPFF H2AZ2 CHRM2 SLC26A7 SI MKS1 POLR1A ACSM1 GUCY1B1 MANEA ATP11B UNC5D NLRC4 TUBA1B TFAP2C SLCO1A2 MNAT1 PRKAB1 LPCAT3 CTNNA2 CSTF1 AQR BMAL2 PPP2R1A CAMK2A PPP1R13B IL12RB2 FCGR2A BABAM1 SPO11 SMPD2 SLC25A1 GHR STARD7 NOTCH3 ANK1 PALB2 PIAS4 GPC1 GNAO1 GALNT16 PAICS SENP5 RUNX2 HRG TIGAR PSMC4 PREX2 TBXAS1 ACOT8 DNM2 RALBP1 DHPS WWTR1 IMPDH1 SIKE1 HDAC9 FGFR1 FKBP6 IARS2 HIRA MAP2K2 B4GALT1 SLC20A2 POLB GABARAPL2 PRKCA PKN1 FGF8 ADAM2 ATP6AP1 HACD3 EEF2K PON2 SPCS1 AHCY CHMP5 MFN2 ARF5 LMF2 OFD1 MAPK3 CYP26A1 SH3GL2 HEBP1 ARHGAP33 PPP2CB CARD8 TNRC6C NEUROD1 COQ3 RAP1GAP HSPA5 GSK3B CXCL2 SLC2A3 SLC9A2 EXOC1 SLC22A12 SCT PNPLA7 FTL PIAS2 COL11A1 ARSF EARS2 GNAS APBB1IP ZFYVE9 PLCG1 MYL6 AASS AP2B1 DDX11 GMPPB APOB LUM SMURF2 HDAC4 NEDD4L MSH6 APH1A UAP1 UCP3 CENPQ NTRK2 PDK3 ADPRS HDAC7 MUSK SLC34A2 PRKAR2B HSPH1 PECR DNAJC5 GJD2 GALC NDUFB4 METTL1 CHIT1 UBE2I LRP5 ACTB RPL26L1 POLD1 VIM SUOX RAD52 ESR1 SORD PRKACA DMGDH IDS MCCC1 CCNA1 CENPF ATP6V0A1 SPINT2 HTR2C SLC39A5 NFYC ATP5F1E CDKN1B ATP2B1 TRAPPC6A ADRB2 PDPK1 ARHGEF5 HSP90AA1 SKP1 HGD CNIH1 OSBPL3 PLCB2 BRAF CYCS NOS1 TERT YY1 ACTR5 MRE11 GGT1 TUBG2 MCF2 SCP2 NMRK2 CTDP1 RBBP7 VAC14 ARFRP1 PTGER2 PITPNM1 P4HB CROT FBXL3 RBX1 MRM2 CS BIRC3 NCAN STAT3 ACSL3 SLC35B3 SHC1 MTHFD1L RPS27A HAO1 FFAR3 GCDH GPX2 STAT5B MAPK1 ABCC5 DCN MVB12A SYNE2 SPR TTLL12 RDH8 USP11 NLRP1 BAD IZUMO2 LGR6 USE1 ATP2A3 TRIB3 NCOA1 LRRC4B DKK2 APOA1 SMARCD3 PTPN5 ATP6V1H MECP2 RSF1 TLE4 ADSS2 SLC8A3 OAS2 IL2 TRADD NOTCH1 PMAIP1 ABHD6 CA14 ATP2C1 MTA3 PTK2B PTBP1 PPP5C LEF1 OMD NCAPD2 PHC1 CFD MAP2K7 SLC22A16 CACNG4 TACC3 ARID4B ASCC1 PIK3C2A NCAPG ACADM RPS6KA6 AWAT2 COL4A4 ACSS1 SST SCLY PRKAR1A STK11 RPLP0 UST KDM1A TUBB1 MAP2K6 RPA3 HBEGF CBY1 CYP4A22 KAT2B MIOX ITPR3 SOD2 EPAS1 UBE2D1 MLYCD PTPRU GLI2 XRCC1 SLC26A2 HHAT FCER2 GZMH ATM TYRP1 PICK1 OPN5 ASNS SLC6A15 NOSTRIN ALOX5AP SLC6A7 F10 IL1B CHRNB4 ITGA4 CSNK2A1 TLR2 ABCA2 ADCY2 CBL CTSK CREBBP C2 ERCC1 NCK2 HLTF ATG5 ST3GAL6 FASLG JAK2 SLC28A2 GSC CYP26B1 SLC39A14 ATXN3L PAK3 CCT6B OGN AKT2 RIPK1 AVPR1A ICAM3 CD86 HAGH GPAM CD274 DBH PIK3CG RPS20 GCK MARK3 RAPGEF3 XBP1 LCN1 SOS1 DYNC1I2 UNC119B APBA2 IGF1 PAFAH1B1 ATXN3 NAGLU SPTB VWF UGT2A3 GCHFR STAT1 UBE2D3 PRKCQ ADCYAP1 NT5C1A POLR3E TBC1D25 STS GNB1 HSD3B1 MSH2 GNA15 CIAO3 TPR ITGA6 CYP2C8 RXFP1 MAMLD1 NGF LCMT2 PPP2R5A CANX SET HSD17B2 KDM4A PIK3R2 CRYL1 PRORP AGPS IRS1 GCLM TPK1 SPCS2 BTN2A1 IL36RN OSM TRAF1 CAMK2B PLXNA2 CYLD MTRR SLCO1B3 DEFA5 MGLL BIRC5 LPAR4 DRD5 GPR143 GNB3 TSPO AP1M2 RGS11 ITGAV CNGB1 TLR4 PRKAR2A AKT1 SENP2 ISL1 SMC1A GNA11 PANK2 AOC1 MCM5 ALDH3A2 LTB4R TRAPPC3 EFNB1 YME1L1 PIP5K1B HMMR BLVRA PXMP4 ITCH ITPR2 ABCG2 VRK3 ACTN1 APOA4 CACNG3 PPARG KCNH2 GYS1 USP8 PSMA4 CHRDL1 UTP18 NR1H3 PRSS8 KRAS ST6GALNAC1 DTX2 FUT5 AK6 MGST2 CSNK1A1 RFC2 TNNC2 NEK7 APOC3 ACLY KMT2E RBL1 KIFAP3 MKNK1 DSP TOMM22 GPR17 CP CACNB1 C1QBP PPM1A PGM2 CCNK NDUFAB1 PPARD CYP4B1 LGALS3 RASGRF1 CTNNA1 RHAG NDC1 ENPP4 AP1M1 SEL1L CX3CL1 RAB3A TSHB GALK1 LRAT SLC17A5 TP63 SUMO3 ENOPH1 LMAN1 DKK1 ANAPC5 LAT2 NFKB2 F3 TXK POLA1 WNT8A MYH9 BCHE OR12D3 FSHB UFD1 HSD17B3 PTCH2 HPD TNFRSF1A SH2B3 FANCE ELOVL3 CLDN5 STAG2 EREG FN1 PXN WAS FCN3 CD9 IFNA6 TYK2 FPR2 WDR3 TRPC5 ACVR1C PGF CALCRL TBCB CNTN6 ALDH1A1 SLC2A2 PRKAG2 EXOSC7 POLR2B RANBP9 PYGM RARB CREB1 ADCY7 LIPF FAS ADAMTS2 HSPD1 FOXO3 FMO3 PSAT1 TP53BP1 C6 CAMKK2 IL23A TCF7 MAPK14 GGT5 MOCS2 NCBP1 CCR6 FCSK ROBO1 NKX6-1 FGF1 FKBP5 PLA2G4C GAMT SIRPG SPPL2B SACM1L VCAN MED24 GYS2 WASL PSMB1 DDHD2 CHMP2B MYD88 YWHAQ PRKCH ACOX3 CLTA SLC4A4 HADH CYP2D6 DEFB126 POLE4 DVL2 RRAGD ALOX15 NUP214 MBTPS1 ACTL6B CD22 CCNB1 TTC5 PGD PLBD1 MRPS24 POLA2 BBC3 CIDEA AURKA SERPIND1 ARHGEF6 ACADL FGF21 WEE1 B4GALT7 IFNG CDC42 PIAS1 PTPN6 USP2 PFKP THRAP3 ADAT1 DPH6 FGF9 RPS5 LAMC3 AKR1D1 NOP58 ITGA2B KLC1 UBE2A HMGCL TMPO PRKCSH ADPRM MAPDA FYN JAK3 BLK SAMHD1 PLD3 ARHGAP39 PSME4 SLC22A3 ALG1 LAMA3 CCL1 SULT1E1 ADCY3 MUC15 WNT5A ST3GAL4 HNMT CSK PCBD1 ACVR1B DOLPP1 PLA2G4A COL17A1 PDK4 NGFR FDFT1 EP300 CTSL ZFHX3 LDLRAP1 RRN3 ECHS1 DIS3 CATSPER3 CHST10 FGFR2 KCNMB4 NUDC IAPP DGUOK SLC39A8 RNF4 ASB4 EXOSC3 PIK3C3 FGF20 SLC30A2 NFKBIB NT5C2 CYP2E1 PDK2 C7 CETP IGF1R PPP1R12B PABPN1 SLC7A9 SLC13A3 XYLT2 KMO RIPK2 DLG1 CD4 IDH3G CYP27B1 KCNE4 DPPA4 TP73 PPP1R15A ELOA UBC CDH3 IL18RAP DLG3 HLCS LMNB1 MASTL MEFV PIGT SLC25A15 AP4E1 REV3L NEDD4 NFKB1 PPP2R5B TEAD2 RAD51 TAC3 HEXB CEACAM8 CTSA SCMH1 GJA8 LCP2 MMP25 TYROBP CDK11A RAB21 E2F1 CSNK2A2 SMAD4 SLC22A7 TNS3 MAPK9 CRKL XRCC4 MSRB3 CAP1 AXIN1 PDE1B IL1A AP2M1 ORC4 COL5A3 FECH GPS2 CLDN11 CYP2C9 LPIN3 PPP2R5C XRN1 PPIA RPL18 GORASP1 PTPRC CTSS SNW1 BCL2L11 KCNK10 PPIP5K2 CYP19A1 PDZD11 NCF2 GANAB PNPLA6 OTUD5 EPS15 HGFAC PLCH1 HSP90AB1 ADD2 PKD1 GRIK5 WNT8B KPNA1 CA9 MASP1 H2BC11 CYB5R3 KHSRP EBI3 MIP PIGQ EGFR RABEP1 UBA2 PFKFB1 RUNX1 POLD3 PSIP1 MAP3K7 TAB2 MTMR2 GNAT1 IL6ST DLL4 ALDH2 ITGB5 SCARB1 NCKAP1 EHD2 YWHAE NRCAM PARD6A CD3G GPC4 INHBA SFTPC ELAVL1 POLR2F FGFR3 RALA CHRNA2 TNFRSF10A PIR MTR TNRC6B MT2A PPP3CB HADHA LYPLA1 CASP9 DGAT2 TXN2 XIAP NRP1 NECTIN4 AREG ABCC8 TNFRSF12A UCK1 PAK5 CYP1A1 SDC4 PIK3CA SELE LCN2 SLC16A1 CACNA1A CASP3 CDK5 AGO2 CSF2RB PLIN3 CYP24A1 PLA2G2D ATP2B3 HRAS LTF ACD TUBA3D ADAMTS6 RAC1 TJP1 IRS2 PANK3 TAF2 FGF10 CAPZB AVP KHDRBS1 GNB5 APOBEC3A GRB2 AGXT2 SNAP29 SFTPD NUP133 MAP2K3 KCNQ2 MIB1 TAS2R10 SDCCAG8 KCNJ2 CLCN6 CDC6 TP53 DBNL CYP11B1 BBS9 KCND3 HPGD AIP CDC14A IRF3 HIPK2 FGF4 AGO1 GRIN2D RETSAT GLS GNPAT PLPPR4 E2F2 HYAL1 PTGDS RAF1 ALG6 RIMS1 SLC12A7 PTGR1 CD40 CLEC10A PAG1 NFKBIA MET DAB1 AP2S1 CCT4 VLDLR XK BEST2 HADHB MEF2C TANK CACNA1G RAB11FIP3 H1-1 AMPD1 AHRR CCKBR KIF1B RAD18 ACSS3 MCM2 HSPA8 SV2B PPP2R5D GNB4 MYC
Column: medi-104-e44002-s001.xlsx-Supplementary_table_6-Gene_4

Genes (1087): AMPD2 GDF1 SLC6A2 H2BC11 RIPK2 PTGS2 IFNG FFAR4 APOBR CLTCL1 SDC1 ACTN2 FUNDC1 NR1H4 SLC22A2 EYA2 TNRC6B CASP8 AXIN1 ABCD4 CAB39L PRKCB HSD3B7 NCOA1 PLCG1 ASMT AP2B1 BTD LIG4 HGF HSD11B2 LIPE IRAK2 STAM2 MKS1 KTN1 TRMT10C FUT6 BCS1L ORC3 FOXO3 HMGCS2 ADAM10 HSP90AB1 RPA3 ABLIM1 MECOM ARPP19 FGF9 RAB3A S1PR4 SLC25A10 HSPG2 PAK3 PPAT NOTCH1 SMC4 LONP2 CHRM5 IL17RB POLR2E TACR3 AGO2 MPST PCK1 OXTR YWHAB PVR GUCY2C DFFA SF3B2 GPC4 SLC17A7 DLD RDH11 SPCS1 PDZD11 APIP PIK3R2 UBE2I PRKG2 BAMBI PIK3CA IDUA COL1A2 PRLR PDE4A ARHGEF18 PNLIPRP1 TP63 BBC3 GADD45A OCLN CDC42 CAMK2A POLD2 TJP1 PDGFB CASR CREB3L4 XRCC1 ADH1A UQCRC1 MARK3 LIN7B SPAM1 PLG SPDL1 EREG EPS15 TLR3 PGR CYP2C8 NOD1 ELMO2 KCNJ2 LMF1 APOC4 ERCC8 GCG TCP1 MECR SLC4A9 CYP3A43 GGA1 CTDP1 MBD3 GNAL GRAP2 SHH CDK1 PTPN6 SMAD3 SCMH1 HDAC7 BHMT FGF2 MALT1 MOGAT1 CCN2 SPR NRG2 PTK6 CNTRL LHB SNRPF UBE2D3 HSD17B11 LPIN3 GNG13 LCT HSD17B1 ADCY2 SLC9A5 COL1A1 TBXA2R ACSM3 B4GALT2 IHH GAB1 RASAL2 SEC61A2 TRADD CUL7 MYL9 HADHB PCK2 VCL MNAT1 CUL3 TBK1 MRM3 GGCT EMB JMJD6 PRKACG IFNA8 LEF1 RAB7A INSL5 SLC2A9 GJC1 FGFR1 TFPT POLR2J SHC2 KDR GRIA2 CAMK2B NR4A1 NLRP4 RFC5 DRD1 SPO11 CASP3 FN1 CACNB1 GORASP2 GRIA3 NME3 ARHGEF7 SFTPB THOC1 COL4A4 AQP10 AKT2 ELMO1 PMPCB PLA2G10 CD3D DDI2 SEMA5B EXOSC7 GAB2 CIDEC MAN1A2 APOB TLE2 ST3GAL4 FGF22 ITPR2 TP53BP1 PPCS CA4 SLC13A4 SUMO1 NCALD ABCD3 DIAPH1 SLCO1B1 PROCR PSMC5 BRAF POLD3 SREBF1 SLAMF7 ARSA ALDH1A1 TRIM21 NTRK1 CYTH3 NANOG TUBB4A ST3GAL1 SP100 SEMA5A MAP3K1 SLC32A1 GLYATL1 ACER3 PTGES3 KIFAP3 CRP CD22 VTA1 NTF3 TLL2 CHIA DHRS3 RPL26L1 RHEB PPARGC1A ARAF GNB3 EEF2 PPP1R13B CCT7 PRKCZ ITGA10 POGLUT1 IRS2 NDC1 PLEKHA5 NEURL1 SLC24A1 ITGB1 ACSL4 TRIT1 PKM HSD17B4 RHOA PTPN11 FAM13B POLD1 TNC FYB1 CACNG5 SLC5A12 OASL NUDT9 SLC8A2 RABGGTA LRP6 NDUFB2 UCP2 SLC11A1 COL11A1 GINS1 MAP2K3 CAMK2G TFDP1 DEFB129 ARID3A CTSV TRAPPC3 IL12B IL37 PRKAG2 SCP2 ROBO1 E2F1 CD80 TFRC CDH3 DCXR TKFC SI PYGL KERA DNMT1 ALOX12 STAT5A KHDRBS3 MST1 PI4KA HIPK2 KCNN3 MRPS34 EXOC1 CHRND NDUFB4 RFFL PAK1 IZUMO1 EP300 FZD5 IL12RB2 INTS13 IL6 MYLIP HYOU1 GCFC2 GABRA3 HCK FCN2 PTF1A UBE2D1 TAT EIF3I SCARF1 PPP1R13L TBP CSF2RB MT2A CXXC4 MTMR2 CYP2U1 SLC35A2 NRP2 KCNK17 TUBB1 ROCK1 KIF26A PMAIP1 PRKAR2A LHPP SLC35C1 BRCA1 CALCRL HNMT FPR1 GGT5 PRIM2 SLC9A1 EDEM3 FGFR3 CYP26B1 AREG SEC31A CYP4F11 INS CA1 NUBP1 TCF7L2 YBX1 PIAS2 DLG1 ATG5 STAG2 IDI1 CAMK1 P2RX6 SH3GL2 PPP2R1A MCM8 ITGAL FFAR1 PIK3CG ERBB2 CENPQ TAC1 CACNA1B C4B ELOVL5 HDAC3 DCN DCPS XBP1 SMARCD3 MUC5B SLC6A8 CYP3A5 ME1 CHPF2 IL36B BCAR1 GNB4 TAF11 CGA SNAI2 PGM1 HAS2 CASP2 BOC LTB4R2 SLC17A1 HMG20B UGT2B28 BBS2 GNA11 ROBO3 PIGK CHMP5 CAPZB LSM7 MMP11 NPM1 PDE11A RSU1 CDON ASNS ABCA1 RFC2 DEFA4 KMT2C SQLE CD4 NSUN4 SLC11A2 FTO JAK2 ACTB PDIA5 CARNMT1 RASGRP2 ESR1 VAMP2 SLC27A4 MMP3 CYTH4 MUC4 GPR17 ALDH1L2 STX1B ANO2 MGLL POLR2F ANAPC4 KRAS BAZ1B RAPGEF3 CD59 GALT GPHN FGFR2 LMNB1 PRKACA XRCC5 SPI1 SLC22A1 ASPA SARS2 SLC2A3 CTPS2 CD3G AP1S3 PXN SUMO3 PSMC1 MAT2B VEGFA UGT1A4 SMARCA2 CGB3 MUC17 HTR7 STK3 IL9 DDHD1 POLA1 NRAS TOMM40 MAP1LC3A HTR2A APAF1 PARP4 UBB PCSK5 RAP1A ATP6V1H CHD4 CBX5 RPS6KA5 NCF4 SIRPB1 WNT5A GNGT1 DOK5 VWF GGT1 FUT8 CFB TUBA1B CYP2C9 TNFRSF1B CMA1 APBB1IP APOC3 FGF1 CTSZ TNFRSF1A KCNQ2 FCGR1A LIPC CEPT1 ARSB TBX5 UBL4A PCCA STUB1 ADRA1B DVL2 KCNJ5 EPM2A TP73 PRKAB2 RACK1 HBEGF NCAN GPX4 IBSP LRP1 SPP1 APH1B SLC13A2 TP53 UBE2K BDNF FGF10 RELA STAT4 AGO3 GRB2 AMH STX1A EIF2S2 NRG1 CSTF1 CHMP4B COL17A1 KDM7A MCM6 B2M PSPH TGFBR2 SLC39A5 FYN ATF1 RFC1 UCK2 EGF EXOSC5 KRT33A HMGCL PIK3R1 KMT2E NEIL3 PKMYT1 ACHE ZRANB1 POLR2B CASP7 PLBD1 STAT5B NUP37 RUVBL1 FGF6 TAS2R7 CHAT BRD1 SEMA6A IP6K3 KARS1 PIAS1 EEF2KMT HSD17B14 PSME4 VCAN ACVR1C CSPG5 KCNE2 CTSH TPH1 NEO1 PIK3CB SCD MAG CCNA2 ADD1 SMARCD1 UIMC1 NSF LRP5 MAPK3 PTPMT1 NPFFR1 KAT2A SPINT1 ATP6V0A4 AP2S1 SMC3 CBFB WDR48 GJB6 PTGIR ICAM1 OGDH TFAP2C MTA3 INSM1 RPS6KA2 HACL1 NOS3 PAFAH1B3 TANK TFAP2A HSP90AA1 PIK3C3 SOS1 AARS1 RBL2 GDPD1 PLAUR ANP32A TCF7 SMO B4GALT1 ITGA6 RUNX1 PLK1 NOTCH4 PTPN22 MPI CSTF2 CNTNAP1 PAFAH1B1 HDAC4 ALG13 MYL12A CFP RPS27A SLC39A6 TRPM3 CHST8 ST6GALNAC2 SHC1 SLC35B2 ALOX5AP CDC23 PSIP1 ABL2 SLC25A37 FARP2 ACSM6 POLR3H SEC23A PRKCQ CLDN15 PIGL SUMO2 RHPN2 EXOC5 SLC22A3 LYPLA2 RBBP8 FRS2 CTNNB1 HAGH MVD UBN1 GRB14 CHL1 THUMPD1 GPCPD1 FKBP6 GNB1 F10 IFT25 ARHGAP10 UBC ARG1 TIRAP AP1M1 CDH1 RSPO3 CYP24A1 IL5RA ST3GAL6 RALA TNFSF13B GCLM RAD51 MSH4 MMP13 CYP2R1 CD36 ITPR3 NGFR GSK3A CLTA MAP3K8 AOC1 OGG1 MCM2 PPP2CA GHR COL5A3 PKLR BCAN KCNIP1 ITGA8 MTAP CYP1A2 PKP2 MTMR9 DNM1 NGEF NGF CLTC ADAM17 KAT2B GTF3C1 SPTB CREB1 TECR LPCAT3 APOBEC3G DAPP1 GZMB WNT11 CHRNA1 USP8 LSR TPR ATP1A2 ALOX15B IL6ST PLCB3 GNAS PRKAR2B TRPC4 S100A9 CFC1 ALOXE3 PNPLA2 GALE NOTCH3 LIG1 RPS20 GOT2 RIPK1 DMAC2L GSK3B EPOR PPFIA1 PROZ FGF20 APOE PI4K2B CCNT2 ACOT7 FKBP1A RPLP0 OSBPL5 JADE2 RPS6KA1 RELN PIAS4 PALB2 SLC7A8 NFKB1 DUSP16 IZUMO4 NAGLU UBE2A UPB1 QDPR GBE1 SNAP25 RAB10 LGALS3 ZFYVE9 NFYC TACC3 BIRC3 KIF1B PRPS1 PLA2G4A CAMKK2 HSD17B6 SLC34A3 GTSE1 USP2 PPP2R5A DDX20 PPP5C RAPGEF4 MAP2K2 AIFM2 CHD8 KLHL13 OPN1SW GNS MAPK1 MYL6 BID NT5C1A ITGB4 PPP1R12B CHRNA2 FGF23 PEX3 ABCD1 BAZ2A PYCARD AMPD3 EGFR TGFB1 ARF1 COG4 CDS1 NTRK2 CASP6 NUP133 LRP2 ENTPD8 RAMP3 GDA NRP1 CYLD REEP6 P2RY12 DLG4 CA6 HRAS TNFRSF10A GNAI1 HADH CBL CCR2 DAGLB CHSY1 PSMC4 XIAP PLCD4 AFG3L2 MLXIPL DVL1 GTPBP3 INHA HHIP GATA4 SAA1 MMACHC ARSF NFATC1 CCR6 SLC35D2 POLA2 SLC2A1 APOA1 SLC22A6 NCOR1 SLC25A4 GNAI3 MED29 PODXL2 SLIT3 STARD3 ATF6 ATP2A3 SNW1 NFKB2 MAMLD1 ABCB11 AP1B1 MAPK10 AIMP2 AQR AKT1 PABPC1 CADM3 SDCCAG8 UTS2 HPGD HNRNPM ABCC9 FADD CHEK1 THTPA GLYCTK CPSF1 TAB2 COQ6 UTP18 ADAP1 HES1 PICALM CRAT SRI HDAC1 JAG1 PARP2 MT1B FLAD1 ITCH XRN1 CCNB2 GGA3 IL26 IL1B PSMA4 MAPK6 ADRB1 FGFBP1 H2AZ2 VAC14 CNOT6 IRS1 FIG4 SMG6 USP13 SAE1 TIMP2 HSD3B2 DIABLO MSRA GABARAPL2 OFD1 MCCC2 CENPI PRKAR1A MECP2 MYH9 OGN DPH7 B4GALT7 EHHADH ACD PMS2 APPL1 MET KAT5 MAP2K4 PLA2G2D FADS2 GATA6 DNAJC11 CDK2 AMN LPAR4 LAMA3 INPP5D TNRC6C C1GALT1 UGGT2 PDE10A CPOX IKBKB SERPINC1 TUBA4A AKT3 ERBB3 NUP160 MYD88 CP EPO ARHGAP35 TYW2 TRMT11 TYK2 POLE2 FMO1 MRPS10 LCLAT1 GSTO2 PRKAG3 SYNE2 CPB2 TUBA3D FCN3 MATK IL3 BIRC2 MPO GNAI2 AWAT2 ABCB5 MAPK9 ITPKC PSMB1 RWDD3 RALB ATP5F1B BTNL8 CSNK2A1 RAPGEF1 ABCC1 CXCR4 MTRR MRE11 PPP2CB PPP2R5B RORA CHST3 HOMER3 MPG GDI2 KYAT1 TNFRSF10B C9 SLC4A7 TAB1 KCNAB2 RIGI PTPN18 HDAC6 EXOSC3 LAMC2 ALDH8A1 XYLT2 NAGK PIP4K2A LUM A1CF PDYN SOAT1 FGF8 CTSA CATSPER2 SLC30A7 CUL1 ABCA3 CYP2C19 PTPN12 GML CISH CD40LG TNNT1 PDSS1 CACNG3 BCKDHB PELP1 SLC45A2 GPC1 TFDP2 CD8B CNOT3 ANAPC5 SLC12A4 MEF2C IDO1 PPM1A CYS1 PTGIS ETHE1 TSHB
Column: medi-104-e44002-s001.xlsx-Supplementary_table_6-Gene_5

Paper: PMC12384828 (part 2 of 21)
